Paper: PMC8435424
Gene lists read by software from the paper's tables and supplementary files (Rummagene). Names were converted to human gene symbols, whatever the organism studied; row order is not kept.

Column: JCMM-25-8588.nxml--Target
Caption: as tumour suppressors by either inhibiting cellular oncogene expression or regulating cell death (Figure **3**)  Direct gene targets of miR‐32 in cancersHMGB1TOB1NOTCHBTLADNAJB9PTENSKILEZH2LATS2CXXC5BMP5HOXB8KLF4TWIST1MCL‐1
Genes (13): BMP5, BTLA, CXXC5, DNAJB9, EZH2, HMGB1, HOXB8, KLF4, LATS2, PTEN, SKIL, TOB1, TWIST1
